Paper: PMC7035977
Gene lists read by software from the paper's tables and supplementary files (Rummagene). Names were converted to human gene symbols, whatever the organism studied; row order is not kept.

Column: v1.xml-Table-1-Transcription_Factor_Combinations
Genes (5): TBX3, TBX5, TBX18, SHOX2, HCN2
